Gene lists read by software from the paper's tables and supplementary files (Rummagene). Names were converted to human gene symbols, whatever the organism studied; row order is not kept.

Genes (20): KCNA5, MCEMP1, SLC11A1, ATP1A2, CD163, MARCO, HMOX1, PF4, SPOCD1, AQP1, AQP9, MASP1, LDB3, COMP, TMEM130, SFRP2, PPBP, ADH1B, FMO2, CXCL5
Column: fmed-11-1487224.nxml-Table_1-Gene; Table_1.XLSX-Sheet1-Gene

Paper: PMC11743535
